Gene lists read by software from the paper's tables and supplementary files (Rummagene). Names were converted to human gene symbols, whatever the organism studied; row order is not kept.

Genes (8): CCL2, CCL22, CCL5, CCL18, CCL17, CXCL8, CCL4, CCL3
Column: ijms-23-13330.nxml--Chemokines

Paper: PMC9655759
